Paper: PMC10679653 (part 1 of 2)
Source: Rummagene, which extracts columns of genes from supplementary tables. Genes are given as human symbols even where the study used another organism, and not in the table's order.

Column: mmc2.xlsx-Cluster_Markers_Top100-gene
Caption: 1C. Within the cardiac lineage, we identified four transcriptional signatures (Figures 1C and S1F; **Table S1**)  Table S1. Differentially expressed markers in WT, ISL1−/− Day 8 CPs, and in Day 8 CPs treated with ISL1 siRNA, related to Figures 1 and S1
Genes (381): H3C2, MZT1, RPL11, PHGDH, TAGLN, UBE2S, H1-5, SRI, HP1BP3, GINS4, TXN, RPS6, HES4, LDB3, CCDC141, NACA, MYOCD, ACTC1, SMYD1, CIRBP, TTN, TYMS, HMGB3, HMGB1, KRT8, TMEM14C, ZFP36L1, USP1, GINS2, LMNB1, ATP5MC2, PRDX4, H3C8, LGR4, CKAP2L, PABPC1, COX7B, RPL10, CDK1, HNRNPH1, MARCKS, RPS3A, RPL19, CENPW, KIF14, TNNI3, COL11A1, DGKI, SLBP, RPL6, PRIM1, ORC6, COL3A1, EIF3E, S100A10, UBE2C, ACAT2, HAND1, TNNC1, GTSE1, H2AZ1, PIMREG, KPNA2, SLC8A1, UNC45B, HACD1, RPS27L, PDK1, ACTA1, PLN, DTYMK, BUB1, MEF2C, CENPM, CCDC80, TSPAN6, FABP5, PPIC, CKAP2, ASB2, RPL10A, PDLIM5, RPS8, CENPF, NUSAP1, CNN1, CCN2, CCNA2, PCOLCE, SCUBE3, JPT1, PRC1, TUBA1C, BST2, PCNA, TK1, ATP1A1, CKS2, TRIM59, FABP3, NEK2, IGFBP7, RPS11, EGR1, FBLN1, RACK1, RFC2, RCSD1, HSPB1, FLT1, SMPX, RPS29, H1-1, POPDC2, PGAM2, ATP5MC3, DLGAP5, RPL23, PSRC1, BUB1B, RANBP1, DNMT1, G2E3, MAD2L1, KIF20A, PPP1R14C, ATP5MC1, IGFBP2, HMMR, VCAN, DST, MEIS2, PALM2AKAP2, ATAD5, CKAP5, ENO3, DIAPH3, LBH, ALYREF, TOMM5, BMP2, RPL34, FLRT2, CDC6, NR2F1, SUPT16H, ARL6IP1, NASP, LSM4, NKX2-5, MEF2A, KIF11, CMYA5, CSRP2, H2AX, LMOD1, CDK4, PFKP, HNRNPA1, H1-3, SOX11, DAB2, RPS7, SHROOM3, COL1A2, MYLK3, HMGB2, LRRC75A, KNSTRN, BIRC5, EIF4EBP1, ROBO2, ITM2C, NEXN, CSRP3, BAX, LAPTM4B, H1-4, DUT, MEIS1, MYLK, KIF23, HMGN2, PPP1R12B, TTC3, CDKN3, ARHGAP42, MTHFD2, MASP1, NPM1, CDCA2, PLK1, FILIP1, ANLN, H1-0, CENPK, CHCHD10, PRDX1, TMEM14B, CENPH, CENPE, MKI67, MCM4, DBF4, CDCA8, CRIP2, KIF4A, RPL18, SELENOW, MAP3K20, FSTL5, ARHGAP11A, PTTG1, NEBL, NPPA, RPL37, RESF1, CENPA, EMC10, RFC4, ANXA2, DNAJC9, MYL7, BTF3, CDC20, RPL3, MYH6, CDC25C, HNRNPA2B1, CDT1, SOX4, SGO2, MXRA8, ACTN2, GMNN, DEPDC1, HNRNPAB, RPL5, TRIM55, MYL3, BRCA2, H4C3, NCAPG, RAD51AP1, SFPQ, HEY1, CCNB1, PALLD, NUF2, SELENOP, TUBB, SEPTIN11, LUM, PLAT, RPL36A, NES, SMC4, MND1, KIF18A, ATP2A2, IGFBP5, PTN, UGP2, SPARC, CENPU, SORBS2, KIF20B, BRCA1, PIF1, TRDN, DHFR, TPX2, TMSB4X, BMP7, MCM7, RPS27, TSHZ2, HELLS, ZWINT, TNNT2, AURKB, CTNNB1, MYBPC3, KRT18, NR2F2, CKS1B, TUBB4B, WNT5A, SNRPD1, NUCKS1, TTK, RPL29, HOXB4, ANP32E, FTL, CALM2, PRR11, CEP70, MYL9, ACTG1, TUBA1B, HRC, FOXC1, STMN1, RPL12, MYL4, SMC2, PPP1R1A, MYOM1, CRYAB, KIF2C, CCNB2, RPL18A, CEP55, CLSPN, SLC25A4, MYBL2, EIF3F, FBN2, NREP, SFRP1, FOS, UBE2T, MCM3, NPPB, RAD21, DEK, H2AC12, RPS14, SVIL, PRKDC, RBP1, MYH7, BNIP3, HAPLN1, CDCA3, ATAD2, PTMS, SMC1A, ECT2, H3C4, AURKA, ACTA2, SNRPB, METRN, PCLAF, CALM1, RPS3, S100A11, H2AC20, ASPM, TMEM97, SYNPO2L, NDC80, RPL7, MIS18BP1, RPS4X, CKM, ANKRD1, BUB3, LAMP5, ANXA1, KNL1, FOXP1, TNNI1, TPM2, FEN1, CCDC34, TOP2A, H1-2, RPL17, RPA3, MYL6, LBR, SIVA1, SGO1, TACC3, RPL30, RRM1, RRM2, TPM1

Column: mmc2.xlsx-ISL1_KO_Markers_E-Unnamed_0
Genes (561): PABPC1, SSRP1, ACTA2, MMP23B, LSM8, ADAMTS1, G3BP2, KIAA0586, HMMR, SH3GLB1, SHROOM3, DACH1, FOXC1, MYH9, ATF7IP2, SORD, PIP4P2, TNNC1, SEPTIN7, GSTO1, PRC1, KIF14, HSPH1, HDAC7, BIRC5, PAWR, DNAJB1, PODXL, IFI27L1, EFEMP1, ITM2C, FOS, ARL2, PFN1, RPS27L, PPP1R12B, ATP2A2, LITAF, IQGAP2, ZNF503, AURKA, MAP4, VCAN, CGNL1, WNK1, UBC, KCNB2, CPE, KCNG1, PTTG1, EEA1, RPL22L1, LBR, LIFR, ASAH1, SLC5A3, AHNAK, HDGF, MSN, CISD2, WASF1, MGST1, H2AZ1, IER2, DEGS1, IGFBP5, UBR5, JAG1, HSPD1, MOB4, CYP26A1, TUBA1A, WNT2, ROBO2, MDK, FN1, COL3A1, ERLIN1, NRP2, SGO2, PLIN2, SMS, FILIP1, KRT8, ISL1, NHERF1, GSPT1, UBE2S, ELAPOR2, ACSL3, TUBB6, HES1, CCNB1, UACA, UBE2K, HSP90AA1, PKM, TNNT2, PIM1, DCP1A, FOXP1, CCDC34, STOM, KIF20B, TMEM14B, MZT1, STARD7, COL1A1, TGFB2, KRT18, RBM38, COX17, LMNA, SEPTIN11, CKS2, MPPED2, KNL1, UFC1, EIF3E, MYEF2, TXNDC5, MT-ND4, CSRP2, CCNA2, CALM2, CTSC, FRZB, GTF3C3, NMU, SAT2, ANKRD1, TPI1, STK26, HNRNPAB, ANXA1, PDK1, BUB1B, PMP22, RDX, LIN28A, CNN1, FAT3, TPX2, AURKB, CDC25B, MYL4, DLK1, CRABP1, MYLK3, PTGES3, CAPN2, FOSB, DHCR24, DBF4, BCAT1, PAXX, NDUFAF3, C1GALT1, TBX1, OCIAD2, BUB1, MEF2C, ZFHX3, MAP3K13, ACTN1, NPPA, SRI, PRTG, NPM3, LMNB2, L1TD1, ARHGAP19, PTN, SH3PXD2A, NREP, MAPKAP1, CTTNBP2, ARID3A, RFTN1, FERMT2, PLS3, UTRN, REXO2, TOP2A, GAP43, DPYSL3, EMP2, STK24, ETV1, FSTL5, ARHGAP42, FLOT1, FIGN, CENPA, HOMER3, SEMA5A, TUBA1C, SNCA, LRRC75A, RGS5, DLGAP5, HAND1, CFC1, EPCAM, RABL6, LRRC61, KDELR2, HMGB2, HEY1, PPP1R15A, CKS1B, CTDSPL, CTSF, CALU, CNTFR, MSX2, SENP6, FLT1, CDCA2, RANGAP1, BAMBI, STX16, CDCA3, FDFT1, MT-ATP6, CKAP5, DUSP9, CDCA7L, TIMP3, STIP1, RBP1, MMD, C1QTNF4, HAND2, SKAP2, ZNF107, CXCL12, KIF2C, FAM89A, GNB4, CCDC18, SBDS, SC5D, TMSB10, DOK4, SFRP1, MARCKS, OAZ2, SYNGR1, CKB, SPECC1, HMGCS1, FDPS, COL6A1, RCSD1, ACTN4, S100A10, FBN2, TPM1, CCDC141, B4GALT4, PDLIM5, ENO1, PBK, SLC2A3, TNC, TMSB15A, SMC4, GFRA1, TIMP1, GPRC5C, TJP1, NME4, LBH, PTCH1, TACC3, SMOC1, HSP90AB1, IER3, RGS9, LHFPL2, COL4A1, HJURP, SDCBP, ACTC1, SPDL1, MYH10, NEBL, NIPSNAP3A, ACSM3, CDC20, UBE2T, VTN, ANLN, PLIN3, CENPE, CMC2, CDK1, CDK6, NR2F1, CREG1, KPNA2, DGKI, KIF18A, ASPM, ARPC5, SLK, PLOD2, IFI27L2, ZNF581, H1-1, CSNK2A2, PRSS23, MYL9, PITPNB, LUM, EGR1, AOPEP, CENPF, CCN1, KIFC1, CYP51A1, EIF3M, NCAPG, CDK16, DMKN, PALM2AKAP2, CCDC80, MEIS2, NFKBIA, LPIN2, LY6E, FZD2, LAMC1, CCN2, ACTA1, RESF1, CDKN3, TTN, RRAS, MPZL1, HACD1, FRMD6, SELENOP, CTNNB1, GTSE1, RPS4Y1, CRISPLD1, HAS2, MLEC, CYCS, NCKAP1, UBL3, NFIA, CERT1, ECI2, DAB1, EIF3F, PEMT, KNSTRN, DSG2, RNASEH2C, ARHGAP11A, GADD45B, SSX2IP, PLD3, IFTAP, LRATD2, PTPRK, CD82, FAM229B, BMP4, ASXL1, HUWE1, NPPB, PAFAH1B1, KCTD20, SNTA1, TUBB4B, UBLCP1, NID2, DCXR, SLC8A1, LAMA1, KIF23, HSPA8, IKBIP, EMC10, STAC, RAB2A, KIF11, NEK2, DACT1, TAF6, COL2A1, LEPROTL1, NKX2-5, MIS18BP1, FOXC2, NDUFS1, MEIS1, LAMP5, VCL, SMPX, WDR43, ZNF138, ZNF428, PRDX1, SCUBE3, CDC27, ALDH1A2, RHEB, TRIOBP, BMI1, FAM114A1, ATAD2, FST, HOXB1, HOXA1, HDIP1, UBE2C, SMYD1, FAM217B, PCDH9, PREX2, TMEM88, ACADVL, PLXNA2, ATP6V1G1, LGALS1, REEP5, BRD2, APPL1, GPC3, GSN, PRDX6, ANXA7, CALD1, LAPTM4B, SLC38A1, MYOCD, PFKP, NOP56, BST2, RBPMS, ZWINT, ID1, MT-CO1, NFIB, CCBE1, SLC25A5, MYH6, TAGLN, KCNN2, MCUR1, DAG1, NME2, MXD3, ID2, HDLBP, IGFBP2, LDHA, KIF4A, H2AX, P4HB, ANXA3, ALCAM, RHOBTB3, MKI67, IFITM2, MFAP2, ADD3, HMG20B, MYL6, CUTA, MYL7, PTPRZ1, SELENOW, FLRT2, LTBP1, SAT1, LRRC59, NUDT4, EIF1AY, LRRC4, SOX11, UNC5C, ANXA2, SAMD1, ZNF273, BEX1, MICAL2, PPP1R1A, DIAPH3, PTPRF, HSPB1, N4BP2L2, UBE2J1, ST3GAL6, CCDC183, SERINC5, HIF1A, ENC1, CENPV, MTPN, RDH10, DSTN, ECT2, ATP1A1, ZMYM1, PBX3, NCAPD2, TUBB2B, SFRP2, KNTC1, CPS1, NUF2, IGFBP7, PTPN13, EZR, TPM2, CEP55, COMT, PPIC, NCAPH, DEPDC1, PIF1, GUCY1A2, PHKB, SLC1A5, CKAP2, A1BG, ZBTB16, PCDH7, PBX1, HAPLN1, IRX3, EPB41L2, EXOSC7, MTHFD2, TNNI1, TSC22D1, ID3, UGP2, TMEM141, HMGCR, TGFB1, WLS, CAVIN3, KIF5B, JUN, HNRNPH1, ODF2, RPS6KA5, DUSP6, TSHZ2, VEGFA, S100A11, CCNL1, SQLE, S100A13

Column: mmc2.xlsx-ISL1_KO_Markers_T-Unnamed_0
Genes (381): VTN, ITM2C, ACTG1, STT3B, ACTA2, PCDH7, SMAD6, SELENOW, WASF1, GOPC, MED13L, NFKBIA, IFI27L2, SERINC3, PTMA, RND3, CCDC34, PPP1R1A, KCNN2, PPA1, JPT1, DOK4, LTBP1, SLC40A1, RPS4Y1, NES, SMAD7, GUCY1A2, TPM4, FABP5, PTN, PLK2, FREM2, MYL7, ELAPOR2, NHERF1, ARL6IP1, RGS5, CERS6, FUT8, SEPTIN11, BAALC, LRRC75A, MYL12A, LIX1, CPE, ZNF138, LDOC1, LRRN1, PREX2, CGNL1, IER2, HAPLN1, TMEM14B, RDH10, CRISPLD1, EIF3A, PTPN13, CCDC50, CNN3, NUDT4, LRATD2, LAMA1, FRZB, TRIOBP, UQCRFS1, BMP4, JAG1, RBMS3, KRT18, PLIN2, RARB, RFTN1, KIF26B, COL3A1, LRRC4, MT-CO2, TPI1, FLRT2, SLC2A3, ZBTB16, UCHL1, C1QTNF4, TIPARP, PCOLCE, EFEMP1, RYR2, MT-ATP6, SORD, SEMA6A, PRKG1, FOS, HIPK3, ISYNA1, LRRTM1, H2AZ1, ID1, MPPED2, FST, LHFPL2, TMEM141, KCNB2, MTR, CTSC, CCDC3, PTPRK, TERF1, DAB1, TLN2, PTPRZ1, RSRP1, CACHD1, CCND2, STAC, PRKD1, SCUBE3, CCDC183, EMP2, LAPTM4B, DSG2, B4GALT4, IGFBP2, DSC2, HACD1, H1-3, LAMP5, IFITM3, SEMA5A, SMOC1, FAM89A, CTSF, CPS1, UNC5B, IGDCC3, MAP1B, UBB, MYH6, TAGLN, PMP22, CCN1, MARCKSL1, IGFBP5, RSPO3, PTMS, CTNNA2, TMSB10, NRP2, MMP23B, VCAN, CDC42EP3, LOXL1, ID3, CTNNB1, HAND1, BST2, CDH11, HAND2, NR2F2, VEGFA, LBH, EGR1, CBFA2T2, MYLK3, MRPS6, PCDH17, MICAL2, HAS2, ST3GAL6, MARCKS, GPRC5C, IGFBP7, CCDC80, NPY, PALLD, PRRX2, ASCC3, WLS, RPS29, TFPI2, ALDH1A2, DMKN, MYL9, NID2, NEBL, TNNI1, NIBAN1, TMEM88, ZFYVE16, MTSS1, SERINC5, NCAM1, ACSM3, ACOT13, EIF1AY, FOXP1, FOXC1, PRDX6, CDK6, DLK1, PPP1R12B, TUBA1B, HMGB1, TSPAN18, ENO1, TBX1, LEPROTL1, ID2, YARS1, TMEM98, ATP2B1, SFRP1, HES1, MYOCD, TSC22D1, NELL2, GPC3, PLD3, RPS27L, UACA, MT-ND4, C1GALT1, RBPMS, ARHGAP29, MEIS1, CENPV, IFTAP, NFIB, DGKI, BMPER, STOM, TUBA1A, RHOBTB3, IQGAP2, BMP5, STMN1, COLEC12, PHKB, MEF2A, MEF2C, DCXR, FRMD6, ROBO1, SHROOM3, JUN, SDCBP, RHOU, PDLIM5, FAT3, PLCE1, SOX11, RBP1, PKM, COTL1, C1orf21, GFRA1, LSM8, TUBB2B, FLT1, EMC10, PRSS23, PEG10, ATF7IP2, HIF1A, GJA1, ROBO2, SLC5A3, WSB1, PRDX1, PPDPF, NME4, FAM3C, ACAA2, CCBE1, CLCN5, GSTO1, CREG1, DUSP6, NHSL2, MAFB, RABL6, UNC5C, GATA6, RPS6KA5, CENPF, GSE1, HEY1, MT-CYB, SLC25A37, FNBP1L, ALPK3, SKAP2, NOTCH2, CFC1, RBM38, EZR, NASP, NKX2-5, EPHB2, FOSB, PPP1R15A, PLOD2, FILIP1L, PRTG, SC5D, PPIC, SARAF, TNNT2, RCSD1, CTTNBP2, FN1, KDELR1, DNAJC1, FILIP1, P4HA1, MYL4, VIM, ACTC1, IFITM2, PLXNA2, WNT2, PHGDH, TERF2IP, NKX3-1, HNRNPM, YBX3, NREP, COMT, PDK1, CMYA5, DUSP1, MFAP2, CXCL12, TMSB4X, CREM, SSX2IP, SMS, KCNG1, TIMP3, TNNC1, LSAMP, LAMC1, EFNA1, PALM2AKAP2, NR2F1, PODXL, GRIA4, HOXA1, SYNPO2, ARHGAP42, FSTL5, ADAMTS1, TMEM87A, TGFB2, FZD2, NFIA, HOXB1, SORL1, PCDH9, PDE4DIP, CYP26A1, GREM1, CRIP2, CHCHD10, GADD45B, SMAD9, TAX1BP3, HNRNPH1, ADD3, BNIP3, S100A13, TCF21, LDHA, ETV1, GAP43, CCDC141, TPX2, TTN, ZNF117, S100A10, SORCS1, CTSB

Column: mmc2.xlsx-ISL1_KO_Markers_L-Unnamed_0
Genes (1499): TMX4, OBSCN, GNG5, MPPED2, EXOSC5, POPDC2, AOPEP, ARHGAP29, H4C3, HIPK3, COX17, MGST3, DSP, ZNF519, GYPC, ZNRF1, ATP5F1B, DHX9, SERPINF1, ASF1B, HACD3, SRP9, PUS7L, PSAT1, SORBS1, RPL11, PRELID1, BAZ1B, BZW2, UNC45B, NUDT15, CLTC, TNNT2, SFRP5, PIP4P2, USP3, CENPM, RPL10A, GLOD4, PRKDC, HNRNPA3, NEXN, FTL, MYL7, ANK3, SNRPF, ZC2HC1A, TRIM9, PTPRG, UHRF1, CDH2, WDHD1, TYMS, RPL12, PAFAH1B3, PSMA3, NUCLEOLIN, LUC7L, HMGXB4, HMGB3, TK1, YPEL3, BTG1, PSMB2, RPS27L, TGFB1I1, VAMP2, VTN, TMEM160, CENPE, CD164, CACNA1D, ZBTB16, TOP2A, PALM2AKAP2, JPH2, FABP5, TERF1, SFPQ, LDHA, NIPSNAP1, CENPN, FRMD6, BRCA2, HELLS, ACADVL, ZNF93, IFI27L1, UNG, MACF1, MYO18B, SYNPO2L, ROGDI, HMGN2, DNMT1, SAC3D1, HSPB1, MCM3, SCUBE3, RPL34, SERINC1, PRICKLE1, ATP2B1, ILF3, ACTC1, SAE1, NPM1, SMAD2, SLC16A12, MAP2K1, LBR, IER3, KRT19, MYLK3, EIF1, DLD, SCP2, CENPK, DIXDC1, LSM3, ARL6IP6, SYNC, CCNB1, MYH6, CSE1L, CDCA5, DDX50, RFTN1, BUB1B, RPS15, CCBE1, PTPRZ1, PPP1CB, FUBP1, SH3GLB1, S100A10, BEX1, RPS8, MMP15, SYNE1, UBTF, BID, FHOD3, KIF20B, MASTL, FBXO22, RPLP0, SERBP1, TMEM65, ACTN4, SF3A3, NAA50, SLC3A2, MYLK, DNA2, LSM6, FNBP1L, TNNC2, TSPAN18, PHPT1, PFN2, TMEM88, PLPPR3, CITED4, GLS, COL1A2, RND3, POLD3, MFGE8, IFI27L2, ALYREF, EIF1AX, SNRPD3, SOX11, H2AJ, COL6A2, RIOK3, PPIH, EPB41, RRP7A, CLSPN, SSBP1, INPP5F, POLR2J, REEP5, NKX2-5, MYBL2, SNRPD1, CRYAB, SRSF3, NMRK2, TRIM5, TAFA4, CCDC3, NNAT, BZW1, FGF13, PTGIS, SGPP2, NDUFS4, CRHBP, TGM2, RAD51AP1, EMC10, RCN1, NPPB, NT5DC2, SEM1, FAM111B, ATAD5, RBM38, COX6B1, NIBAN1, RTL8C, GSTP1, ALPK2, GNL2, SMARCC1, RPL22, UFD1, RNF7, ESRRG, SNRPB2, TAX1BP1, QKI, PGRMC1, ROBO2, TPM3, FRZB, SLBP, CD320, DDB2, CKS1B, DDX46, RPS5, PPM1K, PAXBP1, ASPH, EVL, MB, HMCN1, LIG1, CLSTN2, TMSB4X, IGFBP3, LRRC75A, ATP6V0B, RNPS1, ANXA6, HMGN1, LGMN, RBBP4, RPL37, FUS, GINS4, RPS27A, DHFR, PHGDH, SNRPA, CNTNAP2, SPAG7, DYNLT3, LAMTOR5, SNF8, RNF115, MAP1LC3B, MSH6, MDK, TMEM97, PAM, ARL6IP1, UBE2E3, GOLM1, PDE4DIP, CAVIN3, TLE3, SLC40A1, NSMCE4A, NDUFB5, SNRPC, PDLIM2, MAGOHB, IFTAP, HADHB, WNT2, EEF1D, ETFB, CPE, MAGED2, LBH, PXMP2, BAX, EFNA1, MKI67, KCNQ2, XRCC6, CCT5, PGAM2, SH3BGRL3, CTSB, CD99, COXFA4, NDUFV3, FSTL5, PET100, HK1, PLIN3, BCL11A, RPLP2, DOK4, EZH2, DCTPP1, HNRNPH1, G3BP1, RPLP1, PPP1R14C, TENM4, NPTN, ATP5MC1, GXYLT1, PBK, FAM162A, CTBP2, HNRNPF, IQGAP1, NDUFB9, DEK, CENPX, UNC5B, NRIP1, PHF5A, RPS19, GFRA1, PNRC2, NHP2, TOMM5, TRMT112, ENY2, BMP4, POLE3, CD63, SPATA33, DLAT, NT5DC1, EIF1B, TIPIN, LMNA, CADPS, CD82, ARLN, IMPDH2, ABLIM1, THYN1, JUP, GSN, PTGES3, RECQL, ARF1, SPC25, GLO1, PPA1, HDAC2, ENO1, NOLC1, LRRN1, CACNB2, H3C4, TMEM258, DMKN, GJA1, PSMC3IP, CCDC47, HMGB1, EBNA1BP2, SRSF7, ADSS2, PTPRK, RPL31, TAF1D, ENSA, COMT, DYRK2, ALDH1A2, SLC20A2, EXOSC8, SH3BGRL, BCAS2, COLEC12, SLC25A4, DSN1, ANAPC11, CKM, TPGS2, GINS1, DAXX, MAP4K4, MTHFD1, CNN1, HOMER3, SNRPD2, CHD7, PPP1R3C, CCDC34, COX7B, HNRNPM, UQCRC2, UGP2, ATP5F1D, VLDLR, DKC1, MRPS21, MYL12A, ATP5PD, SPRY1, MDH1, DCP1A, SLC39A1, HNRNPU, ADD1, EIF4EBP1, RNASEK, TUBB3, UBA2, CTSV, NXPH2, RIF1, LSM4, SLC20A1, TCF3, XIRP1, GPC6, SEMA5A, CTCF, CYYR1, SLC25A11, POLR2G, RBM17, USP37, KIF22, LDB3, PLD3, MYL4, CELF2, ARF5, LMNB1, KRT8, RPS15A, ATP5MC3, PBRM1, HACD1, HAS2, TSPAN2, YWHAQ, MAP3K20, GREM1, EEF1A2, TMEM41B, H1-2, MTHFD2, FXYD1, NCAPH, CCND2, PCDH7, ATP1B1, DUSP9, RPL36A, TXNIP, SRI, ODC1, TM9SF3, ETV5, KHDRBS1, RPL3, CFDP1, KNOP1, C12orf57, AKAP9, TNFRSF12A, BAALC, SESTD1, CSRP3, DBNDD2, PITHD1, EI24, TMED4, SNRPG, RPL27A, CENPF, CHAF1A, SESN3, ACTL6A, ADAMTS9, FOXH1, EMC4, CPEB4, SDCBP, CAVIN1, RPL32, MMS22L, HIPK2, MSMO1, UACA, BMP10, GNL3, HIF1A, NIFK, BLTP1, GSTK1, BMP2, BEX4, FAM89A, GOT1, CBX3, SLC16A1, TMSB15A, DNAJC1, TMEM14B, RPL7, ERVK3-1, SOD3, ID1, RHOQ, PPP1R12A, ENTREP1, IGFBP5, AK1, VEGFA, ITFG1, CREG1, TMEM50A, SMARCB1, DGKI, MGARP, FABP3, FAT3, ADAMTS1, KPNB1, NDUFS5, EGR1, ACSL3, TERF2IP, PRC1, FOXC2, RPS27, FSD2, CENPH, AKAP13, SYNCRIP, MCM5, RPSA, ATP5PO, SRSF9, FLOT1, PCNA, PALLD, NLN, NFIB, SYNGR2, HES4, COX8A, PPIL1, RPL30, ARL6IP5, RPL18, TPRKB, NDUFA8, CUTA, DSTN, NDFIP1, CDK4, FTH1, ITGA6, SMARCAD1, VDAC1, GPI, STMN1, MAD2L1, SRRT, CDH13, RAD51, SLC4A7, FAM133B, YPEL5, XRN2, CGNL1, RPL23A, RPS20, DYNC2I2, NME1, RPS4Y1, CDKN1B, RPL19, APOBEC2, POPDC1, PRKD1, CCDC69, ACOT13, RRAD, PRKAR2B, IGFBPL1, BIRC5, CASP6, NDUFS7, SPART, CSNK1A1, EIF4A2, COL11A1, HIRIP3, FAM3C, FERMT2, RMI2, RBM24, STAG2, IMP3, MTPN, HNRNPA2B1, ATP5MK, FBXO17, IDH3A, TPM1, BAMBI, RPS10, ZCRB1, PDLIM5, TNIK, HIGD1A, NDUFV2, CMYA5, RPP30, HRC, MYOZ2, CHD1, RPL18A, METRN, IQGAP2, MYBPC3, LMO2, FOS, RPL14, RPL29, RAD51C, RUVBL1, MEIS1, RPL21, COX14, POP7, CCN2, SC5D, IPO5, TPM2, JUN, ATP1B2, FANCI, TMEM237, PRPF40A, YBX1, UQCC2, CAP2, HIGD2A, TMA7, NUDT4, TKT, HAT1, IQCB1, CDKN3, LSM2, TTC3, MRPL3, KNL1, UQCR10, KDM1A, UTP18, RACK1, HAUS2, ZFP36L1, STK4, VRK1, ICMT, NETO2, CHML, QSER1, VCL, A2M, PDIA4, KIF5C, ARPC1B, SLC1A3, RPA2, RBPMS, CALCOCO1, RPL38, C11orf96, HILPDA, UFC1, TCEA1, RFC4, MRPS34, DNAJA1, BLOC1S1, DDX11, FGF8, COX7C, GLRX, RASSF8, EMILIN2, GMPS, SEPTIN11, CDC6, RPL39, SUMO1, ISL1, PPP1R14B, LAMP5, CENPV, H1-1, NREP, NDUFA3, RHOBTB3, EEF1E1, ANP32B, REC8, RPL17, SMC4, DTL, TAGLN, CCND1, PHF14, CEBPZ, BCLAF1, CXXC4, RGS5, TMEM185A, KIF11, PREX2, HMMR, CCDC138, PCLAF, HINT1, ZNF43, UBA52, PSMG1, CTNNA3, ARL4C, ZNF724, TTN, ACTA1, RPL15, SIVA1, HOOK1, RFC2, IGFBP2, DKK3, HNRNPR, GLIPR2, PPP1R16A, CKAP2, SEPTIN7, SPECC1, SMS, H3C8, PTTG1, PLEKHA5, SEPHS1, HLA-A, EIF1AY, SNRPB, WWTR1, MSRB3, SH3BGR, PABPC1, COPS3, LMOD1, BLM, YBX3, ECH1, HPF1, EIF3E, MIS18BP1, LSM7, FAU, RFC5, RPS9, TCAP, FLRT3, SVEP1, RAI14, ANGPT1, SH3PXD2A, P4HA1, RPL6, DYNLT1, MYO1D, PPM1G, FN1, ACTN2, RPL41, RESF1, NR2F1, PIN4, CDCA4, NID2, MCM8, ATP5F1A, NUCKS1, SLC8A1, TRIM55, UBC, RPS3A, FBL, RPL36, XRCC2, SNTA1, KIF15, NPPA, EIF3F, ATOX1, PBX3, NUDC, PPP2R3A, CKS2, PSMC5, ABRACL, AKR1B1, DGUOK, TSN, SPOCK3, ACTG1, SELENOW, RFC3, TRAPPC2L, ASCC3, ASB2, CSRP1, NR3C1, CALM1, MYL6, KRT18, CCDC14, AHCY, NETO1, CEP78, RHOU, DTYMK, PFKP, PSMA4, DYNLT2B, MZT1, NEURL2, PPP1R2, SPARC, SHMT1, HNRNPA0, GATA4, ARG2, PLXNA2, IGFBP7, TNNI1, CPEB2, TMSB10, GPC3, PRIM2, FLT1, GOLGA2, NBN, FRMD3, PRKAG2, ARPC3, HNRNPA1, RRP1B, TUBB2B, DDX21, HMGB2, ARHGAP42, NFE2L2, RNASEH2B, CCDC107, RRM2, CHCHD10, MCRIP2, MARVELD3, SAMD4A, PDHA1, NDUFS2, RPS21, NAE1, RPL27, RBFOX2, XRCC5, MPST, NRP2, E2F5, BNIP3, FDFT1, S100A4, TOPBP1, BMP7, RPL13, RPL13A, COL9A3, GABARAP, SRP14, CHAF1B, PYGM, RPL24, EIF4A1, ACAA1, ANKRD18A, TMEM98, RPL8, ILK, COL6A1, POLA1, RAN, SLC25A5, TRIOBP, RPL26, NDUFA1, TBX1, RPL9, SLC25A24, BRIP1, MCMBP, CCNE1, MND1, CIP2A, SKA2, CFL2, BST2, SLF1, GAP43, ID2, NINJ1, DSCC1, NDUFA5, NUSAP1, PROM1, ETV1, H1-4, VCAN, NENF, FLNC, MEST, NCOA4, COLGALT2, IFITM3, FZD2, ABRA, RCSD1, KCNB2, KRAS, ESCO2, GPATCH4, CTSC, UBE2T, RYR2, ATP5ME, YTHDF2, PTMA, COPRS, DYNC1LI2, TMPO, FADS1, MFAP2, NR2F2, ANP32A, UBE2B, CDC5L, CDT1, FBXW4, AKAP12, THRAP3, C1GALT1, MCM2, RPS7, CNTLN, NIPSNAP2, CDK6, MCM6, GABARAPL2, RPS13, C21orf91, CCDC150, ANXA3, PKM, H3-3A, OCIAD2, PRDX6, CARHSP1, CFC1, ZFHX3, GNG2, PGA5, BOD1, TTF2, SLIT2, MYH7, DACH1, PEG10, FAM229B, UBE2I, C1QBP, NME4, MTFR1L, BPHL, IFT25, SNCA, SNRPA1, EXOSC9, USP1, TFPI2, SMYD1, CLTA, CENPW, FANCL, ANKRD1, AAK1, LDOC1, C1orf105, NPY, NOP58, BARD1, RASGRP2, H2AZ1, H2AX, TMEM14C, DCP2, SSR2, CCNB2, VKORC1, FEN1, USP53, RPL7A, EPB41L3, TNNC1, LAPTM4B, HAPLN1, H1-5, NIPSNAP3A, MCM4, RPS18, SET, ANKHD1, CBX1, CAMK2D, SRSF10, LIMD2, IER2, RCN2, FAM217B, AGL, NECAB3, C11orf58, HSDL2, POLR3K, TRA2B, MYOM1, WDR76, ATP2A2, TSC22D1, PSIP1, TDG, GCSH, CALM3, FST, HEY1, PPP2R3B, MARCKS, ARHGAP31, MASP1, FBXO5, WSB1, ZWINT, PCGF5, COL1A1, NSA2, WDR43, TNC, LSM5, DAB1, PRKG1, GART, TMOD3, NDC80, ANXA5, COL2A1, HEBP2, APOE, DNAJC9, PCOLCE, BMPER, YPEL2, CCDC141, PLN, UBTD2, COX4I1, SLC31A1, FRMD4B, MDH2, NDRG2, SMC2, MRPL51, MRPL11, TBCB, NPM3, TSPAN13, DPYSL3, NASP, EEF2, TGFB2, COMMD4, MITF, PPIB, NEBL, CRISPLD1, ITGAE, PNRC1, RPS4X, ARL4D, SRSF2, RFC1, SGO2, CDCA7, SLC39A10, ERH, CACHD1, RAB2A, TIMELESS, MZT2B, TMEM87A, AP1S2, RANBP1, SPTAN1, HSPB2, IFT52, LAMB2, LRRC4, CYP26A1, PPIA, PLK2, HSPB7, COX5B, RPL28, TXN, MXRA7, RPS3, DCAF13, RPS16, ZWILCH, IGDCC3, KPNA2, CYP51A1, GSTO1, RBMS1, PLCE1, KIF2A, IER5L, HMCES, DBI, ARHGAP10, SFRP1, CAPZA2, FOXC1, ATP5PF, MRAS, RSRP1, PHKB, BLOC1S2, USP28, H3-3B, CDK2AP1, RPS14, RETREG1, MMP2, ITGB1BP2, NCAPG, TPX2, FGD6, SASS6, ZNF83, DUT, EIF2S3, SPTBN1, SMC1A, HAUS6, FIP1L1, KIFAP3, MYOCD, ORC6, RBBP8, RDH10, PSMA7, NUDT1, FAM107B, ATAD2, CTSF, N4BP2, ACP1, ATF7IP2, BRIX1, SBDS, FBN2, ANXA4, SLC2A3, CRIP2, CDC45, CHST11, ITM2C, ZNF90, XRCC4, RBM3, H1-3, TFAM, CPAP, MRE11, GNG11, EIF3M, TMEM106C, SRPK1, NACA, KCNJ3, DDAH2, NOP56, SF3B2, POLR2F, SHROOM3, MTAP, LPGAT1, PERP, VIM, WLS, CRIP1, CCDC80, DAB2, NFIA, ACTA2, BRD7, MUSTN1, NES, DPY30, MCM10, ZFYVE16, MRPS26, KLHL24, EEF1B2, RNF19A, CFL1, BRCA1, SINHCAF, SYNPO2, TMOD1, TMEFF1, BCAT1, MZT2A, SELENOK, SKA1, ENTPD4, SQLE, CAPN3, RBP1, RPS23, MEF2C, UCHL1, PCBD1, MCM7, PNN, CDH11, CHEK1, SEC61B, CCDC25, FIS1, C21orf58, TPM4, SPEG, APOA1, LHFPL2, PA2G4, SNX3, ECT2, FILIP1, DUSP6, RTN2, SDHA, UPF3B, NDUFAF3, DACT1, RNF130, PPAT, CACYBP, PHLDA3, PJA2, RTRAF, MXD4, ID3, BUB3, CTNNAL1, HAND2, GRHPR, PNKD, NDUFC2, C1orf35, SVIL, SGO1, CENPU, MELK, ELAPOR2, GGCT, MEF2A, LMO7, PRKAR1A, RPS2, FBLN1, MXI1, SUCLG1, RPS28, PCDH9, VDAC2, LIX1, MRTO4, SMC3, CCNA2, TAF15, SORBS2, FKBP3, GJC1, FANCB, RPL35, CASZ1, DYNC1I2, PTGES3L, GGH, SOX4, ATP1A1, NUP107, ZC3H13, CCT6A, PRRX2, SLC25A6, PDIA6, ISYNA1, JPT1, C12orf75, PTMS, HNRNPH3, TUBB, RPS6, POLR2H, PPP1R12B, FARP1, APMAP, GMNN, LIN28A, MED10, HOXB2, PPP1R1A, LTBP1, CBX5, PTBP1, SYT10, GYG1, SNRNP40, NSL1, ACTB, TAGLN2, PPIC, HNRNPD, GOLGA7, ASPM, CNBP, CALR, RPL5, RPS11, IGF2, ATP5F1C, MYO1B, TCP1, PDHB, CYCS, RPL23, ZNF503, HNRNPAB, PDK1, HMGA1, TUBA1B, DPYSL2, ITGB3BP, BAZ1A, EPHA4, PGP, RMI1, PYGL, POPDC3, TNNI3, MLF1, TPI1, RRM1, YWHAH, RPS12, PPP1R13B, APEX1, MARCKSL1, CHRM2, APP, CASP8AP2, NUP62, HAUS1, SMPX, COX5A, MIS18A, JADE1, POLR1G, HP1BP3, ENO3, PARP1, PGK1, S100A11, MACROH2A2, MAP4, CDK1, SMARCA1, FBLN7, IL6ST, FBXO9, MAD2L2, PRSS23, MSH2, NOTCH2, MYL3, RPS17, ADD3, PIERCE1, RPA3, TRDN, SUPT16H, XPO1, TMEM141, CCN1, RBMX, UBE2H, H3C2, RNF181, ZNF730, TJP1, SEC11A, ZNF66, SELENOT, MYCN, SRRM1, RTF1, RPS25, E2F1, COX6A1, SUMO2, ACAT2, RNF207, DENND5B, PTPN13, CTXN1, TSPAN6, TUBA1A, RTN4, MAB21L2, LMOD2, TCEA3, CENPQ, PKIA, DIAPH3, H2BC9, FLRT2, MYL9, VAMP5, ARMCX3, EIF2AK1, ILF2, PRIM1, PLOD2, TLN2, YEATS4, ANP32E, DLGAP5, RPL35A, CISD1, PGM1, SNRPE, GINS2, TLN1, GATM, PEBP1, CREM, PAICS, CTDSPL2, U2SURP, FANCD2, RPS24, GAMT, UBE2C, SULF2, CNPY2, ZGRF1, CYFIP2
